Paper: PMC11405558
Source: Rummagene, which extracts columns of genes from supplementary tables. Genes are given as human symbols even where the study used another organism, and not in the table's order.

Column: 10815_2024_3173_MOESM3_ESM.xlsx-ST2-Unnamed_1
Genes (218): A4GALT ABCA1 ABCC1 ADGRG5 AGAP3 AHCY AKR1C2 AKR1C3 ALYREF ANKRD35 APBA2 APRT ARHGAP33 ARHGAP5 ARHGAP8 ARHGEF10 ASIC1 ATP5F1A ATP6AP1 AURKA B4GALT4 BIRC5 BLOC1S1 BMP2 BOK CADM2 CARD14 CATSPERG CCDC62 CCNA2 CCNB1 CCNB2 CD63 CD79A CDC20 CDC50B CDCA8 CDK1 CELSR3 CENPA CENPF CENPW CHAF1A CISH CLN6 CMBL COG6 CORIN CPS1 CSNK2A3 CST1 CTSO CWF19L2 CYP2E1 DAAM2 DEGS2 DLX6 DMAC1 DNM1 DOCK5 DPYSL4 DUOX2 DUOXA2 EGFL7 EGFLAM ELAPOR2 ENTPD4 EPB41L5 ERGIC3 ESPNL FAM86B1 FANCA FBL FBXO2 FBXO43 FEN1 FIS1 FOSB FSTL4 FXYD5 GAB1 GLB1L2 GPAT2 GRIN2D GSTM1 HCK HELLS HMGB2 HMMR HOXA3 HOXB5 HSD17B6 HSP90AA1 ICAM3 IER5L IFITM1 IFITM2 IKBKE IL15 IL17REL IPO13 KIAA0930 KIF20A KIF22 KIF23 KIF26A KLK7 KNCN LAMP1 LCP1 LMNB1 LRP1 LRRC37A2 LRRFIP1 MAPK8IP2 MED20 MED29 MFAP5 MGAT4A MPC1 MPDU1 MRPL21 MSTN MYEF2 MYOM2 NAALADL1 NCAPH NOS1 NOS3 NPC1L1 NR6A1 NUSAP1 ODC1 OLFM1 ONECUT3 OOEP PARK7 PARVA PAX9 PCDHA10 PCNA PEBP1 PEG3 PEPD PGGHG PGM3 PIF1 POC1A POF1B POLR2J3 POLR2L PPEF1 PPEF2 PRC1 PRDX1 PRKAR2B PSMC3 PSMC5 PSMD10 PTEN PTMS PTPRU RAMP1 RARRES1 RBM23 RBM44 RBM8A RGMB RIC1 RNASEH2A RNF130 RNF213 RPL10A RTF2 RUNX3 SAPCD2 SETSIP SFXN2 SKIC8 SLC25A5 SLC25A6 SLC2A3 SLC43A2 SMCO2 SNRPD1 SPAG5 SPC24 ST8SIA6 STEEP1 SYCE1 SYT12 TAFA2 TANC2 TBX6 TDRD12 THBD TMEM140 TMEM252 TNFRSF18 TNFSF9 TNIP3 TOMM22 TOR2A TPM3 TRIM63 TROAP TRPC1 TRPM2 TSR2 TTK TUBB8 UBE2C UNC5A XRCC6 ZNF114 ZNF667 ZNF680 ZNF91
